Source: Rummagene, which extracts columns of genes from supplementary tables. Genes are given as human symbols even where the study used another organism, and not in the table's order.

Genes (19): BACH2, CD226, CENPW, CLEC16A, COBL, CTLA4, CTSH, ERBB3, IFIH1, IL10, IL2, IL27, IL2RA, INS, PTPN2, PTPN22, RNLS, TNFRSF25, UBASH3A
Column: 125_2024_6204_MOESM1_ESM.pdf-0-Gene

Genes (30): ADAD1, ATXN2, BACH2, C1QTNF6, CD226, CENPW, CLEC16A, CLEC1A, COBL, CTLA4, CTSH, ERBB3, GLIS3, HORMAD2, IFIH1, IL10, IL27, IL2RA, INS, IRF7, ITGB7, PRKD2, PTPN2, PTPN22, RASGRP1, RNLS, SIRPG, TAGAP, TYK2, UBASH3A
Column: 125_2024_6204_MOESM1_ESM.pdf-3-B_5701

Genes (29): BCL11A, BNIPL, CACNA2D3, CEP68, CYTIP, DDX18, DENND2C, DSTYK, DTNB, FAF1, GCKR, IRS1, KIF9, LYPLAL1, MACF1, MINDY1, NOTCH2, PATJ, PPARG, PROX1, PTGFRN, RBM6, RBMS1, RFT1, SEC16B, SRGAP2, THADA, TMEM18, UBE2E2
Column: 125_2024_6204_MOESM1_ESM.pdf-7-Gene

Genes (31): ABCC5, ADCY5, ANKRD55, ARL15, CDKAL1, CENPW, EBF1, FAM13A, GNPDA2, HLA-C, HMGA1, IGF2BP2, ITGA1, JADE2, LCORL, LPP, MBNL1, MTCL3, PAM, PCGF3, POC5, RASA1, RREB1, SHQ1, SLC2A2, SLC9B1, SMARCAD1, TFAP2B, TMEM154, VEGFA, WFS1
Column: 125_2024_6204_MOESM1_ESM.pdf-8-ADAMTS9

Genes (32): ABO, ANK1, AOC1, BOP1, CPQ, CTTNBP2, DGKB, FBXL13, FOCAD, GCK, GLIS3, GPSM1, HAUS6, IGF2BP3, JAZF1, KLF14, LINGO2, LPL, MSRA, NEUROG3, PTEN, PURG, RELN, SLC22A3, SLC30A8, TLE4, TP53INP1, TRHR, UBAP2, XKR6, ZMIZ1, ZNF169
Column: 125_2024_6204_MOESM1_ESM.pdf-9-MIR3668

Genes (26): CCND1, CCND2, CELF1, CRY2, ETS1, FBRSL1, HMGA2, HMGB1, HNF1A, HSD17B12, ITPR2, KCNJ11, KSR2, MAP3K11, MPHOSPH9, MTNR1B, PCDH17, PDE3B, PDHX, PLEKHA1, QSER1, RNF6, SPRY2, TCF7L2, WSCD2, ZNF664
Column: 125_2024_6204_MOESM1_ESM.pdf-10-HHEX_IDE

Genes (37): AKAP6, ATP1B2, ATP2A1, BCAR1, CLEC14A, COMMD9, FAM234A, FARSA, FTO, GIPR, GLP2R, GRP, HMG20A, INSR, LTK, MAP2K5, MARK3, MC4R, MLX, NFAT5, NKX2-2, NRXN3, ONECUT1, PEPD, PPP4R3A, RAI1, RALY, RASGRP1, SPG7, TCF12, TCF4, TLCD3B, TM6SF2, USP3, WDR7, WDR72, ZC3H4
Column: 125_2024_6204_MOESM1_ESM.pdf-11-IRS2

Genes (10): CEBPB, EP300, GNAS, HNF4A, PIM3, PNPLA3, TCEA2, TSHZ2, YWHAH, ZBTB46
Column: 125_2024_6204_MOESM1_ESM.pdf-12-HNF4A

Genes (17): BNIPL, CCR7, FOCAD, GP2, HAUS6, HNF4A, IGF2BP2, IKZF4, IL10, INPP5B, INS, LMO7, MAP2K5, NFAT5, NOTCH2, RUNX3, SMARCAD1
Column: 125_2024_6204_MOESM1_ESM.pdf-13-Gene

Paper: PMC11410997
